Paper: PMC11298523
Source: Rummagene, which extracts columns of genes from supplementary tables. Genes are given as human symbols even where the study used another organism, and not in the table's order.

Column: 41598_2024_69091_MOESM1_ESM.xlsx-Table_S4-DysF_vs_NormalF_Genes_in_DAVID_GO_categories
Genes (54): ADAMTS1, ADAMTS3, ADAMTS5, ADAMTS9, AGRN, ARHGAP5, AXL, BMP4, C6, CHGA, COL4A1, COL4A2, COL4A5, COL4A6, COL6A3, COL8A2, DAG1, ENPP2, EPHA3, EPHB3, FGF5, FGFR2, FSTL1, HSPG2, IGFBP4, INHA, ITGA1, ITGA8, ITGA9, ITGAV, KDR, LAMA1, LAMA4, LAMA5, LAMC3, LPAR4, LRP5, NDNF, NR3C2, NR5A1, PDGFD, PDGFRB, PDYN, PRKCA, PTCH1, PXDN, RRH, S1PR2, SMO, TGFB2, TINAGL1, VEGFD, WASF1, WNT4
